Paper: PMC4835267
Gene lists read by software from the paper's tables and supplementary files (Rummagene). Names were converted to human gene symbols, whatever the organism studied; row order is not kept.

Column: v1.xml-Table_2-Gene
Genes (23): APC, ATM, BARD1, BRCA1, BRCA2, BRIP1, CDH1, CHEK2, EPCAM, EXO1, FLCN, KIT, MLH1, MSH2, MSH6, MUTYH, NF1, PALB2, PMS2, RAD50, RAD51C, RAD51D, TP53
